Source: Rummagene, which extracts columns of genes from supplementary tables. Genes are given as human symbols even where the study used another organism, and not in the table's order.

Genes (17): ABCC3, ABCC1, SLC22A5, ABCC5, ABCC10, SLCO1B3, ABCC6, SLC22A16, SLC22A15, SLC22A23, SLC22A3, ABCC4, SLC22A17, SLCO3A1, SLCO4C1, SLC67A1, SLC22A4
Column: mmc1.docx-0-Xenobiotic_Transporters

Genes (34): ALDH3A2, AKR7A2, ALDH9A1, AKR1C2, CYP2U1, ANPEP, ALDH6A1, ALDH1L1, ALDH7A1, ALDH5A1, ALDH1A1, ALDH1B1, AKR1C3, ALDH18A1, ALDH2, CYP1B1, ALDH1A3, CYP2R1, CYP2C18, CYP2J2, AKR1A1, ALDH3B2, AKR1B10, CYP2A6, ALDH3A1, CYP2B6, ALDH16A1, AKR1C1, AKR1B1, CYP2A13, ALDH3B1, CYP2F1, ALDH4A1, CYP2S1
Column: mmc1.docx-1-Xenobiotic_Metabolizing_Enzymes

Genes (35): EPHX3, MGST2, CYP27A1, EPHX2, EPHX1, CYP24A1, FMO3, MGST3, CYP26A1, GSTM4, CYP4F11, CYP27C1, FMO2, NAT1, CYP4F3, GSTP1, CYP2W1, CYP4B1, CYP4X1, GSTA1, SULT1E1, GSTA3, CYP4V2, CYP4Z1, MGST1, CYP39A1, GSTA4, FMO4, GSTA2, CYP20A1, FMO5, NQO1, CYP4F12, SULT1A1, CYP51A1
Column: mmc1.docx-2-Xenobiotic_Metabolizing_Enzymes

Genes (11): UGT1A9, UGT2A2, UGT1A10, UGT1A8, UGT1A5, SULT2B1, UGT1A7, UGT1A4, UGT1A3, UGT1A6, UGT1A1
Column: mmc1.docx-3-Xenobiotic_Metabolizing_Enzymes

Paper: PMC12517105
